Paper: PMC11097207
Gene lists read by software from the paper's tables and supplementary files (Rummagene). Names were converted to human gene symbols, whatever the organism studied; row order is not kept.

Column: mfae023.nxml-Table_1-Gene_symbol
Genes (7): LOXL2, SCO1, ATP7B, APLP1, LACC1, CP, HEPH

Column: mfae023_supplemental_file.xlsx-Human_copper_binding_proteins-Human_gene_symbol
Genes (56): LACC1, MT3, MT1H, COX17, F5, MT1X, MUC5AC, ATOX1, PARK7, AFP, CP, PAM, MUC5B, ATP7A, LTF, MT1E, MT1B, SCO2, TYRP1, COMMD1, MT2A, XIAP, MT1F, AOC3, LOXL1, SOD1, DBH, HEPH, APP, ALB, MT1G, LOXL3, LOXL4, MT1A, APLP2, LOX, MT4, MEMO1, MT-CO2, DCT, SOD3, MT-CO1, AOC1, ATP7B, TYR, S100A12, AOC2, HEPHL1, CCS, COX11, LOXL2, SCO1, APLP1, MT1M, PRNP, MUC2
